Paper: PMC12586503 (part 3 of 4)
Source: Rummagene, which extracts columns of genes from supplementary tables. Genes are given as human symbols even where the study used another organism, and not in the table's order.

Column: 41598_2025_22350_MOESM2_ESM.xlsx-suppl7_CMS3vs124-Unnamed_19
Genes (2453): A1BG, A3GALT2, AACS, AADACL3, ABCA7, ABCB10, ABCB9, ABCC2, ABCC5, ABI3, ABLIM1, ABLIM2, ABTB1, ACACB, ACE2, ACER2, ACKR3, ACOX1, ACSF2, ACSF3, ACSL1, ACSL6, ACTB, ACTG2, ACTL7B, ACTL8, ACTR3B, ACTR3C, ACTRT1, ACTRT2, ACVRL1, ACY3, ADA, ADA2, ADAM12, ADAM22, ADAMTS1, ADAMTS15, ADAMTS18, ADAMTS2, ADAMTS5, ADAMTSL2, ADAP1, ADARB2, ADCY2, ADCY3, ADCY7, ADCYAP1, ADD1, ADGRA1, ADGRB1, ADGRB2, ADGRD1, ADGRG1, ADORA2A, ADPRHL1, ADRA1A, ADRA2C, ADRB3, ADSL, ADSS1, AEBP1, AEBP2, AFAP1, AFAP1L2, AGAP1, AGAP3, AGFG1, AGO2, AGO4, AGPAT2, AGPAT3, AGPAT4, AGPS, AGR2, AGR3, AGRN, AHDC1, AHNAK, AIMP2, AJAP1, AJM1, AK1, AK2, AKAP11, AKAP7, AKR1B15, ALB, ALDH1L1, ALDH1L2, ALDH3B2, ALDH4A1, ALOX15, ALOX5AP, ALPI, ALS2CL, ALX3, ALX4, AMBRA1, AMDHD2, AMPD3, AMZ1, ANAPC16, ANAPC2, ANGPT2, ANK2, ANK3, ANKDD1A, ANKH, ANKRD11, ANKRD22, ANKRD23, ANKRD24, ANKRD28, ANKRD30A, ANKRD34A, ANKRD37, ANKS1A, ANKS3, ANO1, ANO7, ANO9, ANP32A, ANXA11, AOPEP, AP1S2, AP2A2, AP3M2, AP4S1, APBB1, APBB2, APC2, APCDD1, APOBEC1, APOL4, AQP1, AQP6, ARC, AREG, ARF1, ARHGAP18, ARHGAP22, ARHGAP39, ARHGAP45, ARHGAP6, ARHGAP9, ARHGDIA, ARHGEF10L, ARHGEF7, ARID3A, ARL4A, ARMC2, ARPC1B, ARPC2, ARPIN, ARRB1, ARRDC2, ARSB, ARSG, ARVCF, ARX, ASAP2, ASB13, ASCC2, ASCL1, ASCL2, ASGR1, ASPDH, ASPG, ASPNAT, ASPRV1, ATG13, ATG16L2, ATG4B, ATG9B, ATN1, ATOSA, ATP10A, ATP10B, ATP11A, ATP11C, ATP1B2, ATP2A3, ATP5MJ, ATP6V0E2, ATP6V1B1, ATP6V1C1, ATP6V1C2, ATP8B3, ATP9A, ATXN1, ATXN10, ATXN7L1, AUTS2, AXDND1, AXIN2, B3GLCT, B3GNT2, B3GNT6, B4GALNT3, B4GALNT4, B4GALT4, BABAM2, BACH2, BAG3, BAIAP2, BAIAP3, BANK1, BANP, BARX1, BATF, BAZ1B, BBS9, BCAM, BCAN, BCAR1, BCAS1, BCAS3, BCAS4, BCL11B, BCL7A, BCOR, BEGAIN, BEND7, BEST3, BHLHE23, BICD2, BICRA, BIK, BIN3, BIRC7, BLACAT1, BLCAP, BMAL1, BMP2, BPIFB4, BPNT2, BPTF, BRD3, BRD7, BRDT, BRF1, BRI3, BRPF3, BRWD1, BSN, BTBD19, BTBD3, BTBD9, BTRC, C10orf105, C10orf143, C11orf16, C11orf21, C11orf24, C11orf87, C12orf56, C12orf71, C16orf86, C17orf67, C1QB, C1QC, C1QTNF5, C1QTNF8, C1S, C1orf21, C22orf42, C2CD4C, C2orf72, C2orf80, C2orf81, C4orf50, C5AR2, C5orf63, C9, C9orf153, CA12, CACNA1A, CACNA1D, CACNA1F, CACNA1G, CACNA1H, CACNA1I, CACNA2D3, CACNG3, CACNG6, CACUL1, CALM2, CAMK1D, CAMK2A, CAMK2B, CAMKK2, CAMSAP1, CAMTA1, CANT1, CAPG, CAPN1, CAPN11, CAPN12, CAPN5, CAPN9, CAPZA2, CARD11, CASKIN1, CASKIN2, CASQ1, CASQ2, CASZ1, CATSPERE, CBARP, CBFA2T2, CBFA2T3, CBLN1, CC2D2A, CCDC134, CCDC136, CCDC149, CCDC17, CCDC177, CCDC183, CCDC188, CCDC192, CCDC27, CCDC57, CCDC63, CCDC88B, CCDC88C, CCDC93, CCK, CCKBR, CCL2, CCM2, CCN5, CCNG1, CCNJL, CCNY, CCP110, CCSER2, CD160, CD1D, CD200, CD200R1, CD209, CD36, CD3G, CD5, CD55, CD6, CD63, CD72, CD81, CD82, CDC14A, CDC34, CDC42BPB, CDC42EP1, CDC42SE1, CDCA4, CDCA7L, CDH12, CDH15, CDH2, CDH22, CDH23, CDH4, CDH5, CDK19, CDK5R2, CDK6, CDK8, CDYL, CECR2, CEL, CELA2A, CELF1, CELF3, CELSR3, CENPM, CEP41, CERCAM, CERKL, CERS3, CERS4, CES3, CFAP144, CFAP221, CFAP251, CFAP46, CFAP52, CFAP74, CFAP77, CFAP91, CFTR, CGA, CGNL1, CHAT, CHCHD6, CHD1, CHD5, CHD6, CHFR, CHI3L1, CHI3L2, CHKA, CHLSN, CHMP6, CHN2, CHODL, CHRAC1, CHRM3, CHRM5, CHRNA2, CHRNA4, CHST1, CHST11, CHST12, CHST15, CHST6, CHST8, CHURC1-FNTB, CIAO3, CIB1, CIB4, CIC, CILP, CIMAP1D, CIROZ, CISH, CIT, CKAP4, CKB, CLCN1, CLCNKA, CLCNKB, CLDN15, CLDN22, CLDN3, CLEC3B, CLIC3, CLIP1, CLIP4, CLK1, CLN3, CLSTN2, CLTCL1, CLU, CLUH, CLVS1, CMIP, CMTM4, CNGA3, CNIH3, CNKSR3, CNN2, CNOT12, CNOT6, CNPY1, CNTFR, COA1, COA3, COA8, COBL, COL13A1, COL16A1, COL1A1, COL20A1, COL23A1, COL2A1, COL4A3, COL5A1, COL6A1, COL6A2, COL7A1, COLEC11, COLEC12, COLGALT2, CORIN, CORO1A, CORO2B, COTL1, COX19, CPA4, CPD, CPLX2, CPNE7, CPO, CPPED1, CPQ, CPT1B, CPT2, CPZ, CRABP1, CRACDL, CRACR2A, CRACR2B, CRB2, CREB5, CRH, CRIP2, CRISPLD2, CRMP1, CRTC1, CRX, CRYGB, CRYGN, CRYL1, CSGALNACT1, CSMD1, CSMD2, CSNK1D, CTBP2, CTC1, CTNNA1, CTNNA2, CTNNBIP1, CTNND2, CTNS, CTPS1, CTRL, CTSB, CTSE, CUX1, CUX2, CXCL12, CXCR5, CXXC5, CYB561D2, CYB5R3, CYGB, CYP11B1, CYP17A1, CYP20A1, CYP26C1, CYP27C1, CYP2E1, CYRIB, CYTH1, CYTH3, CYTH4, DAB1, DAB2, DAB2IP, DACH2, DAGLA, DAPK1, DAPP1, DAZAP1, DBNDD2, DCAF12, DCDC1, DCDC2C, DCLK1, DCTD, DCTN1, DDX50, DEGS1, DELE1, DENND10, DENND2B, DENND3, DEPTOR, DESI1, DGKA, DGKG, DGKZ, DHDDS, DHX32, DIAPH1, DIDO1, DIP2C, DIPK1B, DIRAS1, DIS3L2, DISP3, DIXDC1, DKK3, DLGAP4, DLX3, DLX4, DMKN, DMPK, DMRT3, DMRTA2, DMTN, DNAAF5, DNAH1, DNAH17, DNAH2, DNAH9, DNAI3, DNAJB6, DNAJC17, DNASE1L3, DNM1, DNM3, DNMT3A, DNMT3B, DOCK5, DOCK6, DOCK9, DOK4, DOP1B, DOT1L, DPF3, DPH7, DPP4, DPP6, DPP7, DPP9, DPYSL2, DPYSL3, DPYSL4, DRAXIN, DSCAML1, DSE, DST, DTHD1, DTNA, DTX2, DUSP10, DUSP2, DUSP4, DZIP1, E2F1, E2F4, EAPP, EBF2, EBF3, EBF4, ECE1, ECEL1, EDIL3, EDN2, EEF1A2, EEPD1, EFCAB10, EFHD2, EFNA5, EFNB2, EFR3A, EFS, EGF, EGFLAM, EGFR, EHD1, EHD2, EIF2AK1, EIF2B2, EIF3H, EIF4EBP1, EIF4G1, EIF4G3, EIF4H, EIF5A2, ELAC2, ELAPOR1, ELAVL1, ELAVL3, ELF1, ELFN1, ELFN2, ELK3, ELMO1, ELOVL4, ELOVL6, EME1, EMID1, EML1, EMP1, EMP2, EMX1, EMX2, EN1, EN2, ENAH, ENDOD1, ENPEP, ENPP1, EPB41L1, EPB41L3, EPB41L4B, EPB42, EPHA4, EPHA8, EPHB1, EPHB2, EPHB3, EPN2, EPPK1, EPS15L1, EPS8, EPS8L2, EPSTI1, ERAP1, ERC1, ERC2, ERFE, ERI3, ERMAP, ERN1, ESPN, ESPNL, ESRRG, ESYT2, ETFA, ETNK2, ETV6, EVA1C, EVX2, EXOC6B, EXOSC2, EXOSC3, EXPH5, EXT1, EXT2, EXTL1, EXTL3, EYA1, EYA2, EYA3, EZR, F2, FADS2, FADS3, FADS6, FAM107A, FAM107B, FAM110B, FAM114A1, FAM131C, FAM13A, FAM171A1, FAM174B, FAM177B, FAM178B, FAM20B, FAM219A, FAM241B, FAM3D, FAM53B, FAM78A, FAM9A, FANCC, FARP2, FASN, FASTKD4, FAT1, FBLN1, FBLN2, FBLN5, FBLN7, FBN3, FBRSL1, FBXL14, FBXL18, FBXO10, FBXO2, FBXO24, FBXO32, FCER2, FCGR2A, FCMR, FCN2, FDX1, FERMT1, FERMT3, FEZ1, FEZF1, FEZF2, FGD2, FGD4, FGF18, FGF19, FGFR2, FGFR4, FGL2, FHAD1, FHL2, FIGNL1, FIGNL2, FIRRM, FKBP5, FLNC, FLRT1, FLT1, FLT4, FMN1, FMNL2, FNBP1, FNDC1, FNIP2, FOLR1, FOLR3, FOS, FOXA3, FOXC1, FOXD2, FOXE1, FOXJ2, FOXN3, FOXN4, FOXO1, FOXP1, FOXP4, FRMD1, FRMD4A, FRY, FRYL, FSCN1, FSTL4, FTCD, FUNDC2, FUT5, FUT8, FYN, FYRD1, FZD10, FZD2, FZD9, GABRA4, GABRA5, GABRD, GABRP, GAD1, GAL, GAL3ST2, GALK1, GALNT17, GALNT2, GAPDH, GAS2L1, GAST, GATA3, GATA4, GATA5, GATAD2A, GATB, GBX1, GCNT3, GCNT7, GDF10, GDPD4, GEMIN6, GET1-SH3BGR, GET4, GFOD2, GGACT, GHRHR, GIMAP4, GIMAP6, GIMAP7, GIPC3, GJA5, GJB5, GJB6, GLI2, GLI3, GLIS1, GLUD1, GLYATL1, GMDS, GNA12, GNA15, GNAT1, GNG12, GNG13, GNG7, GNL3, GNS, GOLGA7B, GOLM1, GOLT1A, GP5, GPA33, GPAM, GPAT4, GPATCH8, GPER1, GPIHBP1, GPM6B, GPR137B, GPR146, GPR35, GPR37L1, GPR55, GPR61, GPR68, GPR78, GPSM1, GRAP2, GRB10, GRB7, GREB1L, GRHL3, GRIK4, GRIK5, GRIN1, GRIN2C, GRIN2D, GRIN3B, GRIP2, GRK2, GRK3, GRK5, GRM2, GRM3, GRM4, GRM6, GRXCR2, GSE1, GSG1L, GTF2I, GTF3A, GTF3C5, GUK1, GYG2, GYPC, GZMB, H1-0, H2BC13, H2BC5, HAPSTR2, HARBI1, HAUS7, HCN2, HCST, HDAC4, HDAC6, HDAC7, HDLBP, HEG1, HERC3, HERC5, HES1, HEY2, HFE, HHATL, HHIPL1, HHIPL2, HHLA2, HIF1AN, HIF3A, HIVEP3, HJV, HK1, HK2, HLF, HLX, HMCN2, HMGXB3, HOMER1, HOOK2, HOXB1, HOXB3, HOXB5, HOXB7, HOXC12, HOXC4, HOXC5, HOXD11, HOXD3, HPCA, HPCAL1, HPD, HPF1, HPGDS, HRH3, HS3ST3A1, HS3ST3B1, HSD17B12, HSD17B4, HSPA12B, HSPA2, HSPB7, HTR1B, HTT, HYAL1, HYAL2, ICE1, IDNK, IFFO1, IFFO2, IFI35, IFITM1, IFITM3, IFT122, IGF1R, IGF2, IGF2BP1, IGF2BP2, IGFBPL1, IGFL4, IGFN1, IGHMBP2, IGLL5, IGLON5, IGSF21, IGSF9B, IHH, IKBKB, IL16, IL17C, IL1R1, IL1R2, IL24, IL32, IL40, IL4R, IL6R, INHBB, INKA2, INMT, INPP4B, INPP5A, INSR, INTS1, INTS10, IPO5, IQCE, IQSEC1, IRAG1, IRF2, IRF2BP1, IRF4, IRF8, IRS1, IRX1, IRX2, IRX5, ISG15, ISLR2, ISM1, ISOC2, ITGA11, ITGAM, ITGB2, ITGBL1, ITIH1, ITIH3, ITIH4, ITM2C, ITPKB, ITPRIP, JAK1, JAK2, JAK3, JAKMIP3, JPH2, JPH3, JSRP1, KALRN, KAT7, KAZN, KBTBD2, KCNA7, KCNAB2, KCNC4, KCNG2, KCNH6, KCNH8, KCNIP2, KCNJ18, KCNJ4, KCNK16, KCNK2, KCNK7, KCNMA1, KCNN1, KCNN4, KCNQ1, KCNQ2, KCNQ4, KCNS1, KCNT1, KCTD1, KCTD15, KCTD17, KCTD8, KDELR2, KDM2B, KDM4B, KDM4C, KDM6A, KHK, KIAA0930, KIAA1217, KIF13A, KIF13B, KIF17, KIF19, KIF1A, KIF25, KIF26A, KIFAP3, KIFC3, KLC1, KLF11, KLF12, KLF14, KLF4, KLHDC8A, KLHL2, KLK11, KLK12, KNDC1, KNSTRN, KPNA6, KRABD2, KRT15, KRT3, KRT38, KRT6B, KRT7, KRT71, KRT75, KRT77, KRT78, KRT8, KRT80, KRT9, KRTAP10-12, KRTAP10-4, KRTAP12-1, KRTAP12-2, KRTAP12-4, KRTAP5-8, KSR1, L3MBTL2, LAMC3, LAMP3, LAPTM5, LARGE1, LARP4, LARP4B, LASP1, LBH, LBHD2, LBX1, LCK, LCMT2, LCN2, LDHD, LDLRAD3, LDLRAP1, LEAP2, LECT2, LEFTY1, LEFTY2, LENEP, LETM1, LGALS2, LGALS3BP, LGI3, LGR4, LHFPL5, LHX2, LHX3, LHX5, LIMD1, LIMD2, LIME1, LIMS1, LIN7B, LINGO1, LMAN1, LMAN2, LMBR1L, LMF1, LMNA, LMO4, LMO7, LMTK1, LMTK3, LMX1A, LMX1B, LOC101929614, LOC102724207, LOC105369591, LOC112268067, LOC124900252, LOC124901165, LOC124902312, LOC124902561, LOC124903230, LOC124903827, LOC124904962, LOC124905962, LOC124906262, LOC400499, LOC441239, LPAR6, LPIN1, LPP, LRCH1, LRCOL1, LRIG2, LRMDA, LRP1, LRP12, LRP5, LRRC15, LRRC32, LRRC4B, LRRC59, LRRC61, LRRC7, LRRC74A, LRRC74B, LRRC8A, LRRN2, LRRN4, LSM6, LSMEM2, LTBP3, LTBR, LUC7L, LY6D, LY6H, LY6K, LYL1, LYN, LYRM4, LYRM9, LYST, LYZL1, M1AP, MAB21L4, MACROH2A2, MAD1L1, MADCAM1, MAG, MAGEA4, MAGI1, MAMDC4, MAML3, MAMLD1, MAN1C1, MANEAL, MAP1LC3B2, MAP2K2, MAP2K3, MAP3K11, MAP3K12, MAP3K13, MAP3K19, MAP3K20, MAP3K8, MAP4, MAP7, MAP7D1, MAPK8IP1, MARCHF8, MARVELD1, MAST2, MAST4, MAT2B, MATK, MB, MBD1, MBL2, MBOAT2, MBP, MCAT, MCF2L, MCM9, MCTP2, MDFIC, MDGA1, MDGA2, MDM2, MECOM, MED12L, MED15, MED24, MED9, MEGF6, MEIS2, MEIS3, MELTF, MEOX1, METTL15, MFAP3L, MFAP4, MFSD2A, MGAT4D, MGAT5, MGLL, MGRN1, MIA2, MIA3, MICAL2, MICALL1, MICALL2, MID1, MINDY3, MIOX, MIS18A, MKI67, MLPH, MME, MMP14, MN1, MNX1, MOB1A, MOK, MORN1, MORN5, MOV10L1, MPL, MPP4, MPP7, MPST, MPZ, MPZL2, MRC1, MRGPRE, MRO, MRPL15, MRPL36, MRPS18A, MRTFA, MSANTD1, MSGN1, MSI2, MSLN, MSRB3, MST1R, MSX1, MSX2, MT1E, MT1F, MT1X, MTARC1, MTCL2, MTG2, MTHFSD, MTMR3, MTMR8, MTPN, MTURN, MTUS1, MUC1, MUC5B, MVK, MXRA7, MXRA8, MYBPH, MYEOV, MYH7, MYH7B, MYH9, MYL12B, MYL3, MYLK4, MYO10, MYO15A, MYO18A, MYO1A, MYO5C, MYO7A, MYOC, MYOD1, MYOF, MYOZ3, MYRF, MYT1L, NADK, NANOS2, NANS, NARF, NAV2, NAV3, NAXD, NCAPG2, NCKAP5, NCKAP5L, NCOA6, NCOR2, NDFIP1, NDUFB4, NEB, NEDD4L, NEDD9, NEFL, NEFM, NEK6, NELFA, NELFB, NELL1, NEUROD2, NEUROD4, NEUROD6, NFASC, NFATC1, NFATC2, NFIA, NFIC, NFIL3, NFIX, NFKB1, NFRKB, NIPSNAP3B, NKAIN4, NKX1-1, NKX2-2, NKX2-4, NKX6-2, NLRP12, NLRX1, NME2, NMT2, NOD1, NODAL, NOL10, NOL4L, NOS1, NOS1AP, NOS3, NOTCH1, NOTO, NOTUM, NOX1, NOX3, NOXA1, NPDC1, NPFFR1, NPHP4, NPL, NPM2, NPSR1, NPTX1, NPTX2, NR2E1, NR2E3, NR2F6, NR3C1, NR5A1, NRARP, NRBP1, NRIP1, NRK, NRN1, NRP2, NRXN2, NSMAF, NSMCE2, NT5DC4, NTF3, NTM, NTMT1, NTN1, NTSR1, NUDCD3, NUDT22, NUFIP1, NUP153, NUP214, NUP50, NUP93, NXPE1, NXPE4, OAT, OBP2A, OBSCN, OBSL1, ODAD3, OGDHL, OLAH, OLFM1, OLFM2, OLFML2A, OLIG2, OLIG3, OMA1, ONECUT1, ONECUT2, ONECUT3, OPA3, OPCML, OR1F1, OR2S2, OR6S1, ORM1, OTOG, OTOS, OTX2, P2RX2, P2RX3, P2RY6, P4HB, PABIR3, PABPN1L, PACS2, PAGE4, PAK1, PALD1, PALM, PALM2AKAP2, PAMR1, PAPOLA, PAPPA, PAPSS2, PAQR7, PARD3, PARD3B, PARP15, PARVA, PATL2, PAX2, PAX6, PBOV1, PBX1, PBX3, PC, PCBP3, PCCA, PCDH12, PCGF3, PCNX2, PCSK2, PCSK6, PCSK7, PDCD6, PDCL, PDE10A, PDE4D, PDE5A, PDE6B, PDGFB, PDIK1L, PDLIM2, PDLIM7, PDPR, PDRG1, PDXK, PEAK1, PEAK3, PEAR1, PEBP4, PEMT, PER3, PEX14, PFKFB4, PFKL, PFKP, PGAM1, PGAM2, PGBD5, PHACTR3, PHB2, PHC1, PHC2, PHF12, PHF21B, PHLDB1, PHLDB2, PIERCE1, PIEZO1, PIEZO2, PIGR, PIK3R1, PILRA, PITPNA, PITPNM2, PITPNM3, PIWIL4, PKD1L1, PKN3, PKNOX2, PKP4, PLA2G12B, PLA2G2A, PLA2G3, PLA2G4D, PLA2G6, PLAC8, PLAT, PLCB1, PLCH2, PLD2, PLD4, PLEC, PLEK, PLEKHA2, PLEKHA3, PLEKHA4, PLEKHA6, PLEKHG4B, PLEKHM2, PLEKHO2, PLOD2, PLPP5, PLS3, PLTP, PLXNA1, PLXNB2, PLXNB3, PLXND1, PMEPA1, PNCK, PNKP, PNMA6F, PNPLA3, PNPLA7, POLA2, POLG, POLM, POLN, POM121L12, POMGNT2, PON3, POTEA, POU2AF1, POU2F2, POU4F2, PPARGC1A, PPARGC1B, PPFIBP2, PPIAL4E, PPIF, PPP1CA, PPP1R12C, PPP1R13L, PPP1R16B, PPP1R1B, PPP2R1B, PPP2R2D, PPP3CC, PPP4C, PPP6C, PPP6R1, PRDM11, PRDM12, PRDM15, PRDM16, PRELID2, PREP, PRKAG2, PRKAR1B, PRKCA, PRKCD, PRKCG, PRKCZ, PRKD1, PRKD2, PRKDC, PRKG2, PRKN, PRLHR, PRLR, PRMT8, PROZ, PRPF40B, PRR16, PRR18, PRR20G, PRR36, PRR5-ARHGAP8, PRR5L, PRRX1, PRSS16, PRSS57, PRTFDC1, PRXL2A, PSD3, PSMD9, PSMG3, PTAFR, PTCRA, PTF1A, PTGDR2, PTGER2, PTGER3, PTGES2, PTK2, PTMA, PTMS, PTP4A2, PTPA, PTPN1, PTPN14, PTPRE, PTPRG, PTPRH, PTPRJ, PTPRN, PTPRN2, PTPRS, PTTG1IP, PWWP2B, PXDN, PXMP2, PXYLP1, QPRT, QRICH2, QSOX1, QSOX2, R3HCC1L, RAB11FIP1, RAB12, RAB21, RAB25, RAB27B, RAB2A, RAB3B, RAB3GAP1, RAB3IL1, RAB40B, RAB40C, RAB9A, RABL6, RAC1, RACGAP1, RAD51B, RADIL, RAF1, RAI1, RAI14, RALB, RALGAPA2, RALGDS, RAP1GAP, RAP1GAP2, RAP2A, RAPGEF1, RAPGEF3, RAPGEF4, RAPGEF5, RAPSN, RARRES1, RASGRF1, RASGRP2, RASL10A, RASSF1, RASSF10, RASSF6, RAVER1, RAX, RB1, RB1CC1, RBBP7, RBFOX1, RBFOX3, RBM38, RBM47, RBMS1, RBMS3, RBPJ, RCCD1, RCN2, RCOR1, RDH12, RECK, REEP6, REG4, REP15, RER1, RERE, RETN, RETREG1, RETREG2, REXO1, RFESD, RFPL2, RFTN1, RGCC, RGL1, RGL3, RGS13, RGS3, RGS8, RHBDL2, RHBDL3, RHCG, RHEB, RHOV, RILPL1, RIMBP2, RIMS3, RIN2, RIN3, RIOK1, RIPOR1, RNASE9, RND3, RNF10, RNF103-CHMP3, RNF130, RNF186, RNF19A, RNF19B, RNF212, RNF215, RNF24, RNF32, RNF6, ROBO1, ROBO3, ROPN1L, ROR1, ROR2, RP1, RPH3A, RPL17, RPL18, RPL18A, RPL3, RPL7, RPRD1B, RPS6KA2, RPS6KC1, RPTOR, RRBP1, RREB1, RSPH10B2, RSPH14, RSPRY1, RTCB, RTN3, RTN4, RTN4RL2, RUNDC3A, RUNX1T1, RUNX2, RXRA, RYR1, S100P, S100Z, SACK1A, SACK1C, SACK1F, SALL1, SALL4, SAMD13, SAMD4A, SATB1, SBF1, SBK2, SCAMP2, SCAMP4, SCAMP5, SCARA3, SCARB1, SCARF2, SCART1, SCMH1, SCN1B, SCN2B, SCRN1, SCUBE3, SDC2, SDK1, SDK2, SEC14L6, SEC61A1, SECTM1, SELE, SELENOM, SELENOP, SEMA3A, SEMA3B, SEMA4B, SEMA4F, SEMA6A, SEMA6B, SEMA6D, SEPSECS, SEPTIN4, SEPTIN9, SERGEF, SERINC4, SERPINA5, SERPINA7, SERPINE3, SERPINH1, SETBP1, SETD3, SF3A2, SFMBT1, SFMBT2, SFRP2, SFRP4, SFRP5, SFT2D1, SFTPA1, SGCZ, SGMS1, SGMS2, SH2B2, SH2D4A, SH2D5, SH2D6, SH3BP2, SH3BP4, SH3BP5, SH3GL1, SH3GLB2, SH3PXD2A, SH3PXD2B, SH3RF3, SH3TC1, SH3TC2, SHANK1, SHANK2, SHANK3, SHB, SHC2, SHH, SHISA4, SHISA7, SHISA9, SHQ1, SHROOM3, SIDT1, SIDT2, SIGIRR, SIGLEC5, SIGLEC6, SIPA1L2, SIRAL1, SIRAL2, SIRPA, SIRT5, SIX6, SKAP1, SKAP2, SKI, SKOR1, SKOR2, SLC10A6, SLC11A1, SLC12A2, SLC12A5, SLC12A8, SLC13A3, SLC16A13, SLC17A6, SLC17A7, SLC17A9, SLC22A11, SLC22A12, SLC22A23, SLC22A3, SLC25A14, SLC25A21, SLC25A27, SLC25A48, SLC29A3, SLC2A10, SLC2A12, SLC2A13, SLC2A2, SLC2A5, SLC2A9, SLC30A3, SLC35C1, SLC35F4, SLC35F6, SLC37A1, SLC37A3, SLC38A10, SLC38A3, SLC39A11, SLC39A13, SLC44A5, SLC45A3, SLC45A4, SLC47A2, SLC48A1, SLC5A2, SLC5A6, SLC5A9, SLC67A2, SLC6A12, SLC6A13, SLC6A19, SLC6A6, SLC6A7, SLC75A1, SLC7A11, SLC9A2, SLC9D1, SLIT1, SLIT3, SMAD1, SMARCD3, SMG6, SMG9, SMIM39, SMIM41, SMIM7, SMPD3, SMTN, SMTNL1, SMYD3, SNAP47, SND1, SNED1, SNN, SNRPN, SNTG2, SNX10, SNX29, SNX8, SOAT2, SOD1, SORBS1, SORBS3, SORCS2, SORL1, SORT1, SOST, SOX13, SOX14, SOX18, SOX5, SOX8, SP4, SP6, SPAG16, SPAG17, SPATA1, SPATA13, SPATA19, SPATA6, SPATS2L, SPDEF, SPECC1, SPEG, SPEN, SPG7, SPIRE2, SPMAP2, SPON1, SPON2, SPPL2B, SPRY2, SPSB1, SPSB4, SPTBN1, SQOR, SREBF1, SRGAP2, SRPK2, SRRM2, SRRM3, SRRT, SSBP2, SSBP3, SSC4D, SSC5D, SSH1, SSH3, SSTR1, SSTR2, SSUH2, ST18, ST3GAL1, ST3GAL3, ST3GAL4, ST6GAL1, ST6GAL2, ST6GALNAC4, ST8SIA3, STAB1, STARD10, STAT5B, STEAP3, STIM1, STIM2, STK10, STK11, STK17B, STK24, STK3, STK32B, STK32C, STK39, STK4, STON2, STPG1, STRIP1, STRN3, STX10, STX1A, STX1B, STX2, STX8, STXBP1, SULF1, SULT1C4, SUN1, SUN2, SVEP1, SVIL, SYBU, SYCP2L, SYN3, SYNE3, SYNGR1, SYNGR2, SYNPO, SYT15, SYT16, SYT17, SYT5, SYT6, SYTL1, SZT2, TAB1, TACC2, TACC3, TAF12, TAF1B, TAF3, TAF4, TAF7L, TAFA5, TAGLN2, TAL1, TANGO2, TAOK3, TAS1R3, TBC1D1, TBC1D14, TBC1D24, TBC1D2B, TBC1D9, TBCD, TBKBP1, TBL1X, TBR1, TBX20, TBX3, TCAIM, TCEA2, TCERG1L, TCF12, TCF23, TCFL5, TCIRG1, TDRD10, TDRD3, TDRD5, TDRD9, TDRP, TEAD1, TEAD3, TECPR1, TEKTL1, TEN1, TENM2, TERT, TES, TESC, TET3, TEX29, TEX44, TEX51, TFB1M, TFCP2L1, TFEB, TG, TGFBI, TGFBRAP1, THAP12, THBS4, THPO, THUMPD2, TICAM1, TIFAB, TJP2, TKT, TLE1, TLE3, TLL1, TLX1, TMEM106A, TMEM11, TMEM131L, TMEM132C, TMEM154, TMEM169, TMEM171, TMEM175, TMEM176A, TMEM181, TMEM184B, TMEM185B, TMEM190, TMEM210, TMEM225B, TMEM235, TMEM259, TMEM266, TMEM268, TMEM273, TMEM35A, TMEM51, TMEM54, TMEM59, TMEM63A, TMEM71, TMEM74B, TMEM86A, TMPRSS7, TMT1A, TNFAIP2, TNFSF12, TNFSF12-TNFSF13, TNIP2, TNIP3, TNK2, TNNI1, TNNT2, TNR, TNRC18, TNRC6C, TNS3, TOGARAM2, TOM1L2, TOMM20, TOP1MT, TOR1B, TP53I11, TP73, TPD52-MRPS28, TPD52L2, TPH1, TPM1, TPM4, TPPP, TPRG1, TPSD1, TPSG1, TPST1, TPX2, TRABD, TRABD2B, TRAF3IP2, TRAF7, TRAIP, TRAM2, TRAP1, TRAPPC14, TRAPPC2, TRERF1, TRIM2, TRIM29, TRIM41, TRIM54, TRIM56, TRIM8, TRIOBP, TRMT2A, TRNAU1AP, TRPM4, TRPM5, TRPM6, TSC2, TSC22D4-C7ORF61, TSKS, TSNARE1, TSPAN14, TSPAN18, TSPAN32, TSPAN9, TSPEAR, TSPO, TTBK1, TTC23, TTC33, TTC34, TTC6, TTC7A, TTF2, TTLL12, TTLL13, TTLL2, TTLL5, TTYH2, TTYH3, TUB, TUBA3C, TUBA4A, TUBB3, TUBB4B, TXNDC11, TXNRD1, TXNRD2, TYW1, TYW1B, UBAC2, UBASH3A, UBE4B, UBN2, UBQLN1, UBR4, UBR5, UBXN11, UCHL5, UCP2, UGGT1, UHRF1, UMODL1, UNC119B, UNC13A, UNC5A, UNC5B, UNC5CL, UNC5D, UNC80, UNC93B1, UNCX, UNKL, UPB1, UPF1, UPP1, UQCRC1, UROC1, USH1G, USP10, USP24, USP3, USP39, USP4, USP40, USP54, UST, UTP6, UVSSA, UXS1, VAMP5, VANGL1, VAV2, VAV3, VAX1, VEGFA, VGLL4, VIPR2, VN1R3, VPREB1, VPS13B, VPS37B, VPS51, VRK1, VSIG2, VSTM2B, VSX2, VWA5B2, WBP2, WBP2NL, WDHD1, WDR20, WDR26, WDR4, WDR72, WDR86, WDTC1, WFDC2, WIF1, WIPI2, WNT10A, WNT10B, WNT4, WNT5B, WNT6, WNT7A, WNT7B, WNT8A, WRNIP1, WSCD1, WT1, WWC1, WWC2, WWOX, XAGE1B, XAGE2, XBP1, XXYLT1, YBX3, YWHAG, ZACN, ZBTB16, ZBTB17, ZBTB20, ZBTB34, ZBTB38, ZBTB44, ZBTB45, ZBTB46, ZBTB7C, ZC3H12C, ZC3H12D, ZC3H18, ZDHHC14, ZDHHC2, ZFAND6, ZFHX3, ZFP41, ZFPM1, ZFR2, ZFTA, ZFYVE21, ZFYVE28, ZG16, ZHX1-C8orf76, ZHX2, ZIC2, ZMAT4, ZMIZ1, ZMPSTE24, ZNF136, ZNF148, ZNF169, ZNF174, ZNF217, ZNF232, ZNF236, ZNF282, ZNF287, ZNF292, ZNF385A, ZNF395, ZNF423, ZNF426, ZNF441, ZNF469, ZNF503, ZNF511-PRAP1, ZNF516, ZNF518B, ZNF521, ZNF529, ZNF536, ZNF541, ZNF583, ZNF605, ZNF664-RFLNA, ZNF681, ZNF7, ZNF704, ZNF713, ZNF714, ZNF736, ZNF772, ZNF816-ZNF321P, ZNF831, ZP1, ZSCAN10, ZSCAN20, ZSCAN5A, ZZEF1
